Source: Rummagene, which extracts columns of genes from supplementary tables. Genes are given as human symbols even where the study used another organism, and not in the table's order.

Genes (7): CSF2, CCL2, IL2, IL6, IL4, IL9, IL7
Column: 13045_2023_1440_MOESM2_ESM.docx-2-Measure_1
Caption: biomarkers for TFR. Patients baseline characteristics and treatment information are shown in Additional file **2**  Additional file 2. Supplementary figures and tables

Genes (6): CSF2, IL9, IL6, CCL2, IL4, IL7
Column: 13045_2023_1440_MOESM2_ESM.docx-2-Measure_2
Caption: biomarkers for TFR. Patients baseline characteristics and treatment information are shown in Additional file **2**  Additional file 2. Supplementary figures and tables

Genes (6): IL2, CCL2, IL9, IL6, IL4, IL7
Column: 13045_2023_1440_MOESM2_ESM.docx-2-Measure_3
Caption: biomarkers for TFR. Patients baseline characteristics and treatment information are shown in Additional file **2**  Additional file 2. Supplementary figures and tables

Paper: PMC10148988
